Paper: PMC11378415 (part 3 of 3)
Source: Rummagene, which extracts columns of genes from supplementary tables. Genes are given as human symbols even where the study used another organism, and not in the table's order.

Column: 12943_2024_2100_MOESM5_ESM.xlsx-WES_SNP-HGNC_Ensembl_ID_supplied_by_Ensembl
Genes (1737): LEMD3, IQSEC1, KIF6, CYP2A6, IKBKG, CUL9, MAST3, CBX7, FMO4, USP28, ST3GAL3, ARHGAP39, APOBEC3B, RC3H2, MOV10, B9D1, SLIT2, DISP2, RSL24D1, C2CD4A, LRRC7, TNFRSF1B, WWOX, DHX38, USP17L18, COL15A1, PLEK2, CPNE4, FANCD2, NEK9, ANTKMT, PLS1, PLRG1, LRRN2, CNTNAP3, ADGRD1, MAPK12, KCNN1, RAPSN, ANGEL2, PTGIR, ASS1, BRI3BP, AIFM3, ZNF23, TOR4A, DNAH17, SPATA31F1, APOC1, ZMIZ1, DNHD1, IFT54, SLC5A5, CDX1, COL16A1, NOTUM, RENBP, SACK1E, ANO2, SPECC1L, SPTBN1, VSX2, MMP9, POU6F2, FOXD4L3, CAPG, XCR1, ANKRD24, COL6A5, PARP1, SERPINB3, INSL5, CTBP1, ADAMDEC1, HSD3B7, KIF1A, TTC27, DOP1B, MAPKAP1, CDCA3, CCR6, ICAM2, NDUFAF5, BPGM, OR2M2, BARHL2, CUL7, RNF175, SLC6A2, SMAD3, PANK2, PTPN11, VCP, NIPA1, DOT1L, CCL24, ARRDC2, SLC15A1, PPM1J, EIF2AK3, SPATS2L, CSRNP2, ATRX, AVP, STK11, PCDHGA2, MRC2, PSG6, COPRS, NHERF2, CHD9, PKD1, ETV7, CYP2F1, DGCR8, TSC22D4, TUBG1, SNX31, P3H1, SPG7, RTN1, DRC11, RAB40B, GATAD2A, SLC6A20, CDYL, ZNF155, DNAJC14, RBSN, NEB, PCDH17, MYL7, KIF2B, CARD11, CCDC8, GLDC, GRAMD4, RALGAPA1, MUC12, SOWAHB, ARHGEF16, QRICH2, ZNF773, USP7, LRATD1, DNM2, DLEU7, NOTCH3, SREBF1, FREM1, PSME2, PTEN, ALS2CL, PROKR1, COPG2, RECQL4, PLAAT1, ZNF695, CHST2, STOX1, GGA1, BRPF1, NRG2, DIDO1, TOM1L2, FBLN5, EHMT1, KRTAP5-10, OVCH2, STK40, THOC5, GPATCH2L, PLEKHB2, PAK3, MYO1B, UBR4, CACNA1A, COL4A2, KAT5, TSPEAR, FGD5, ACAD9, SCGB1D2, PAX3, ZNF597, TRAF7, PEX10, NAA25, TMEM63B, VTI1B, ZNF329, GRIN3A, LRP3, DACH1, SS18L1, AMELX, NBPF1, ARPIN-AP3S2, CFAP299, ADGRL3, NOX3, SNX19, LRP8, ITPKB, VEZF1, MAP1LC3C, IL37, DOCK3, CHRNB1, STARD3, PRRT4, ZNF98, ITGA3, STAG3, HECW2, ZC3H12D, PPP6R2, SLC41A3, NKD1, DCAKD, OR51S1, DCLK1, SRRM3, ABCC10, SACK1D, ARPC2, RDH16, MYOF, PSMB4, TM7SF2, MICAL2, LNX1, RAB3IL1, DHX37, ITGAE, RNF44, TMPRSS6, TBC1D2B, ARAF, CPLANE1, CHST15, KRTAP9-8, CDH5, P2RX4, ZNF516, FGFR3, PXN, MAP2K3, GRAMD1A, HK3, FSD1, SLC6A17, KRT1, POGZ, TMEM176A, TOP2B, TRNT1, ABCC8, CCDC78, TBC1D22A, PRSS38, NUP85, UMAD1, ACSL1, HEATR4, PLXDC1, CLK3, GINS3, TBX1, TEKT4, POU6F1, EEFSEC, MT1HL1, NSA2, IZUMO2, CRYZL1, OR10G2, COL7A1, SLC7A10, RBBP8NL, NLRX1, ZNF281, OBP2B, TRPS1, MOB1A, RREB1, BIN2, RMI2, USH2A, KLHL1, CA11, NVL, LMO7, ATG9B, SUN5, METTL18, CACNB1, RTTN, DCTPP1, DPYSL2, NBPF26, ELK4, RPS6KA2, FERMT1, PKD1L1, DLGAP1, CARD14, MROH7, ATP12A, CD14, BCOR, PCNT, KIAA1671, EPHA2, SOAT2, TRPV4, SEMA3E, ADAMTSL2, MKRN1, NFRKB, DGKA, CDH1, XK, SNRNP200, RASD1, KDM4B, HDHD3, TTLL10, HRH3, FANCC, TRAPPC9, CDK5RAP3, POLR1A, FAM186A, VWCE, CLPX, SPHKAP, ALPP, TPRG1L, ARPC4, BEND7, PGBD5, RUSF1, KIAA0319, MEIOB, ARHGAP6, FBN2, DPYS, CAPN14, ADCY5, BMP4, MAP7D2, SMPD1, SAP30BP, CCRL2, ZNF354A, CAPN8, NBPF3, RASSF4, COL18A1, SPATA46, EIF4G3, EXOC3L1, ADAM29, ITLN2, ZNF337, SLC35G5, LRIT1, NHSL3, SRCAP, TNRC6A, EHD4, HIGD1C, OGFOD1, CPS1, AKAP4, YBX3, ELOVL5, SFXN2, TMEM202, COL27A1, ANKRD46, MED26, PTH1R, FBXW12, SPEG, MPL, PILRB, SMARCA4, DHDH, FARP2, EYS, SYNM, KMT2C, HSP90AB1, CRIM1, MLXIP, KCNQ5, GSTK1, CD99L2, HINFP, GRM5, ARRB1, MARCHF8, PCDH19, CREB3L4, AIFM2, AASDH, PTPRH, GSX2, PCDHB8, SLC3A1, CD6, PDE3A, LARP1, STAB1, ZNF503, RAB25, RRAGB, RBMX, DDB1, RERGL, ABCC11, HDAC8, CNBD2, ABLIM2, CPSF2, DAP3, ABCD1, IL17F, C11orf24, POM121, LEPROTL1, KDR, KCP, SLC35H1, ROBO4, SPDEF, ZNF606, ABCA5, NPC2, FYB1, ZYG11B, MPRIP, TACC2, CDH22, CCDC187, CYS1, ZNF717, S1PR1, ARAP3, NIN, SMYD3, JUP, ZNF888, IFNA4, ANKRD13B, JADE2, LIPT2, EMILIN2, CHD4, LRRC14B, RTEL1, MARK4, FLT1, USP6, APC2, EVC, CHAF1B, PXDNL, RYR1, COQ4, ZNF76, MICOS13, INO80, EIF3M, LIMK2, STKLD1, TBL2, SLC28A2, OSM, AMBRA1, IFITM1, SEC16A, CLCN7, DGKQ, ARID1B, WASL, AIG1, WT1, TUBGCP3, ASMT, IL9R, CASR, DST, SPDYE4, PHOSPHO1, SGF29, USP3, MAP4K1, THEM5, TMEM210, IGFBP6, BACE1, NT5DC4, CDK12, GHITM, PARP12, ALOX12B, CSF2RB, MYH7B, DCTN2, GRIK5, GOLGA6L6, VWA3B, GYPC, APOBR, SHCBP1, SNTN, ATG9A, PRCP, SYT13, FDFT1, FAM53C, CTSS, CCDC40, ZNF551, GUSB, ZNF384, VPS16, BRINP2, TP53BP2, SLC1A2, KCNH6, GPR176, CTRB2, IMPA2, AGBL1, UAP1L1, GREB1L, WDR25, DGKZ, ARID1A, CD163L1, KDM3B, OBSCN, TMEM233, ALPL, DMD, UNC80, OBP2A, GGTLC1, LINGO1, GLB1L2, LPO, ANXA6, TJP3, SPATA31A6, TRIM3, FBXW5, ZFHX3, CAMK1D, WASHC1, UGT3A1, TMEM151B, RYR2, DTNB, ACTN1, KCNJ3, BRD9, FIBCD1, MAP7D1, GRID1, SYNE1, PTPN9, PSD, PCDH8, USP45, CAPZB, DDRGK1, JSRP1, AR, CCDC6, GTPBP1, SCAF4, SLC20A1, NBPF14, RSPO4, ASPG, PEG10, FBXO31, SAA2-SAA4, SLC9A8, ZBTB4, METTL2A, ATG2A, RP1L1, MYO7A, OPN4, TRRAP, RBFOX1, OR5L1, PACS1, AP3D1, RYR3, FBXL2, CD200R1, ACSM5, AHCYL2, CACNA1C, OR10A5, ULK1, KRTAP9-1, OAZ1, CCSER1, VASP, CCDC66, PIK3C2B, HDAC5, RAB3GAP2, DDX55, CEP72, INSR, MRAS, CDH6, ABCA2, DCLK2, SESN2, PPP2R1A, FMNL3, SPTBN5, SLC25A39, ARID4B, DENND4B, ATP2B3, NARS1, CA6, TLR2, DIRAS2, LEFTY2, LY9, ZAN, FUZ, BRME1, ACSL6, TAS1R1, BEST1, ZSCAN5A, MST1, FBF1, TRIM24, ASB5, DNAH3, EMX1, SEMA4C, ZBTB44, DNAH1, PIAS3, SLC25A1, PPIL1, POLDIP3, BMP6, CLIP2, CYFIP1, LIPG, TAC4, SPIDR, SETD3, SNX5, CDRT15L2, FAT1, CCDC136, GPR162, IGLL1, EPHA1, ADAM12, ATP2B4, CC2D1B, MTMR3, NOL4, PRDM15, EMX2, HELZ, CLEC4M, FCHO1, FSTL4, NUTM1, CAPN15, HS6ST1, GCSAML, PLEKHG6, MSH6, ZNF234, SPAG5, WLS, HERC5, ACO2, KRT74, SLC12A5, SLC26A1, NOTCH1, ABCA3, F7, USP17L17, FPR1, ZNF473, KCNH7, BIRC5, CALML6, MANF, ANKRD17, WDR27, SORBS3, FAM184A, ABCA7, BAIAP3, RUMY4, DRC12, ITGAD, PEX5L, RCC1, KIF9, MYBPC3, PKP1, GMFG, BRCA1, RFPL1, ZZEF1, NTRK1, JAKMIP3, IFNGR1, LAMA1, USP50, NBPF15, IL16, DHRS2, NHS, SPATA13, CACNA1G, H1-4, GZMH, DNAAF19, EPB42, HMCN2, USP43, MMP15, ELN, CYP3A4, AADAC, MASP1, DHX58, GIMAP2, CNGA4, GFI1B, ARRDC1, FKBP2, PABPC1, AHNAK, WDR88, TTC5, MRPS35, SLC25A23, INO80D, BAHCC1, ANKLE1, NDUFV2, TRIM67, MED24, ADAMTS2, SEMA3G, LIMK1, SHF, FHIP1A, RFX1, TCP10L, FNDC3A, MAGED1, PRAMEF12, TAGLN2, ALYREF, SCUBE1, MYBBP1A, DCHS2, COLEC11, C9, CFAP418, RAC1, KCNT1, RIPPLY3, PNCK, CHCHD5, TIA1, OR11H12, CADPS, LOX, TTR, SLC1A7, SCAP, IFIT2, NLRP3, CENPF, ABCC3, MYH14, ATP6V0A4, PFN2, TUBGCP6, MROH5, ZNF367, ARHGAP35, ZMYND15, PIGO, EPS8L2, ECHS1, MTHFR, UAP1, EFCC1, PTPN14, FLYWCH1, ADGRB2, ACAN, ABCA1, TDG, CASC3, SPN, SYDE1, MYRIP, UROC1, ZNF346, PRR5L, ANO1, KLK3, NTPCR, RAP1GAP, STMN1, MYH10, ADSL, FOLR2, NID1, ENTREP1, DNAH2, VSIG10L, TLN2, SUN2, KMT2D, DPAGT1, TRPM3, PUM1, LTK, FBN3, ZDHHC11, POU2F2, TAOK3, IKBKE, OR6B1, ARMC5, HTT, LYSMD1, TRIM9, RO60, IGF1R, DOCK6, PCGF3, OR4C6, PRODH2, BLTP2, TMIGD3, LIM2, MAOB, MYO15A, FKBP1C, DNAH8, DOCK2, ZFP36L2, SEPTIN12, TELO2, STAB2, FASN, PWWP2B, KLF1, TENM2, DLG2, MON1B, RNF225, SYT4, UIMC1, MBD5, MYO5B, UNC5A, SVIL, PRDM16, CTSA, SORD, LIG3, EPG5, SAA1, CTR9, GJA4, ARFGEF2, GPRIN3, SLC66A3, RNF112, EIF4A2, RGPD1, SLC4A3, CD1E, NIPAL4, EFCAB5, NOS1, INPPL1, RASSF5, SETD6, NPAT, MAP3K9, TMEM230, PATZ1, ZNF816, CABIN1, OR8B3, CEP89, ACTR3C, ZNF497, MRPS18A, NBPF19, SLC25A11, KCNJ10, ALG1, SFXN4, MYO18B, LCMT1, IFFO1, KAT2A, ATPAF1, KIF21B, CEACAM20, KDM6B, GPHB5, LRFN2, MIDEAS, CTSD, DLL3, OTOF, SKOR1, SGPP2, GAS1, BAG1, ATXN2, WNK1, ARMC7, SLC1A3, WDR7, PROX1, PRAMEF6, RIBC2, TKT, STX1A, CHRDL2, SLC10A1, CFAP57, MRPS21, NPIPA8, PCSK7, GPR50, TPP2, PDE9A, CALU, IGSF9, LRRC45, SLA, MTA2, LBP, RC3H1, AGAP3, MAPKBP1, CTCF, SLC26A5, FAAH2, ZNF774, TSPAN16, PRAM1, GLYR1, VWF, ACE, NEIL1, TACR3, S100A6, ADGRG4, KCTD15, KHNYN, TMEM44, LRRC41, CTNND2, MUC5AC, ADCY10, DIXDC1, ALPK1, EHD1, ERGIC1, ZNF737, GGT1, FRMD4A, ATP8B3, PDZRN3, EDNRB, TTC23, ANKDD1A, USP24, ZNF804B, TSFM, ARHGAP44, PPARD, EML6, GCHFR, ADCY2, FLRT1, NEGR1, TMC6, CLEC4G, NCKAP5, LRRC74A, ADGRE2, ANKS1A, PANX2, NOC2L, MCHR1, TICRR, TRAF4, SARDH, DDX11, MUC16, MYD88, TMEM218, MATCAP2, TAF5L, DMBT1, PTK7, CSPG4, SLC25A43, SNX11, PTCHD1, VAMP3, ADGRF1, GATA4, GPT, TRAF2, LHX9, GPAM, CIDEC, RNF146, EML3, ZNF595, EPAS1, B4GALNT3, GRIP2, USP34, TP53, TRAFD1, ZFHX2, SMARCAL1, SDK1, SMARCC2, PTPRN, MAP4K4, RNF151, THEM6, CHFR, AHNAK2, WNK2, PLGRKT, RASGRF1, RNF220, CADM4, SH2B3, AVPR2, NRAP, CLIC4, MIDN, KALRN, MRGPRG, PNPLA4, ADD2, LIG1, TRIO, GSG1L, GRIP1, URI1, COL6A3, RGS8, ANO7, ADAMTS7, ARFGAP2, USP36, CRLF2, SLC4A4, P3H3, DUSP2, ATAD3B, ABHD8, XYLT2, ASMTL, ANKRD52, MCRS1, RAB44, SRRM2, PDCD11, MATN4, ADAMTS15, SLX9, ZNF492, HRCT1, DDX49, UBA3, KPNB1, CCDC185, HMGB2, PDZRN4, SALL1, CTNNBL1, MYO1F, DLEC1, IBA57, ADARB1, RUNX1T1, NOD1, NLRP5, TBC1D10C, AQP5, OLFM1, MLXIPL, CSF2RA, SDR42E2, MS4A10, FRG2C, MKLN1, SLC38A3, SLC25A14, PSG2, TIMM44, FOXD4, CACNA1B, SIGLEC8, EPB41L4B, ME1, EPS8L3, SLC1A5, KSR2, ZNF862, TMEM220, CEP131, CC2D1A, RAB26, POTEJ, ACSBG2, SHROOM2, PTGDR2, TUBA1A, SLC38A10, USP22, ERN1, GSTM5, CPNE5, SDHAF1, AGAP5, MED6, CDH24, KCTD19, ITIH5, IFT172, GPR62, HSPA12A, USP17L10, ZSCAN20, KLF2, MEIOSIN, SLC68A1, CEP120, XPC, TRIM47, USP31, DBN1, NBPF11, ADD3, COMT, CD101, MSH3, TMEM143, CLPSL1, PHOX2B, PODXL, MMP21, SCD5, RRP7A, CPD, NPIPB9, SHISA2, ENPP1, LGALS13, INPP5A, ARHGEF19, SLC25A22, WRAP73, PDZD2, RFPL4B, VEZT, SCN2A, KRT78, TMTC4, ATP1A2, TPCN2, EMILIN1, KDM4E, CCL8, MYO5C, HYDIN, MAPKAPK5, SLC35G6, CCDC60, TVP23C, SMOX, NBPF10, FRAS1, PFKM, FOXI1, FARP1, PGAP6, MMP25, CHD6, ICA1, CTSZ, TAF6, TRIM46, ZNF217, DDO, ATN1, DVL2, NEDD4, MAPK1, ADGRA2, VPS13C, SLC31A1, AP4M1, KNSTRN, PEBP4, RAB8A, RBM17, ELOVL7, DUS2, ZCCHC2, CDH4, PRSS23, ACSBG1, IQGAP2, ABHD12, MGST3, TNRC18, SGSM2, MBOAT1, C4BPB, SLC14A1, GSK3A, DHX57, ANKRD63, SLC35B2, ANKDD1B, NR5A2, SPDYE2B, ACVR1, PLEKHA6, EXOG, LAMA3, SH2D3C, GALNT9, PCDHB4, TNRC6B, KATNAL1, CEP85, ESAM, OXCT2, NADSYN1, ESPN, AOC3, LRRC8B, SLC26A7, TUBA3D, MAN2B1, NDRG1, TBX4, KIF22, ALDH18A1, MPLKIP, IPO13, ERCC6L, LRIG2, PRMT1, MYO9B, VCL, DHX35, UROD, FCGR2A, SLC39A12, MGA, ADGRD2, LIAT1, SDSL, HNRNPDL, NAV1, CAPN1, MYBPH, SIGLEC1, RPTOR, SOCS5, KRT6C, MAPKAPK2, KRT6B, KLF7, DIS3L2, ZKSCAN7, MTCL1, GHR, TTC7A, LMBR1L, LRP2, CCSER2, SLC6A19, DGKK, DPP6, SPECC1, EBI3, ITGAX, GPC6, INPP5E, ADGRA3, TCF7L2, SGCA, TSNARE1, TYW1, FAM131C, CCDC74A, NUDT10, SLC5A7, H1-7, LRP1, GPRIN1, ANK1, DBNDD1, SARM1, PCNX2, SEMA4A, ZNF415, GMEB2, PALM3, ZMYM3, VEGFA, ADAD2, ACOXL, EIF2D, CLSTN1, GPR139, DUXA, SLC7A5, PCNX3, SALL2, SYTL1, STOML2, TSGA10IP, NEUROG1, TSC22D1, GAR1, OR2A7, FGD3, ENTPD8, PATL2, BRCA2, ITGA9, M1AP, ITGA6, EIF4B, FAM135B, MAST4, TUBB4B, HSPA4L, ADPRS, SPON2, TG, CCDC3, KCNQ1, GJC2, MLANA, MRPL2, BNC2, TIE1, PLCG1, WFIKKN2, CYP11B2, BHLHE22, CELF2, QDPR, SEL1L, CLPB, AGAP1, CDKN2A, FAAH, ZC3H14, AMT, SOX1, LRRC38, SEMA6B, SLC24A2, CYP2B6, FOXN4, ETV4, CIB1, ARID3A, MBD6, NDUFB10, ZNF264, FRMD1, SYNJ2, DNAJC21, MUC3A, AXIN2, ACSS1, GRK5, SSUH2, SIGLEC7, SIT1, PKP3, TNPO2, TRPT1, FRMD3, ACP7, ATP2A1, ZNF512B, CDHR1, EGR4, LEUTX, PAPLN, TNN, PRKCSH, NPTXR, CCKAR, SYCE1, HSD17B12, NPAP1, KCND2, GAS2L2, AFAP1, PC, EVI5L, BCAS3, CFAP65, POLE, CCNF, SLC2A1, CRYGD, HROB, PHF2, RFPL2, TSC1, CIC, DNAH9, ARHGAP25, DTX2, RIOX2, RRM2B, CFLAR, ARHGEF25, GAS2L1, ANPEP, IRX6, GRIN2A, SLC6A4, UNC45B, SSBP3, ZNF589, TPPP, TNS1, RBM41, ZDHHC15, TTN, ARL5C, MSL1, WDFY4, EME1, ZNF830, COL1A1, TEKT1, ARHGEF2, CD8B, PRAMEF2, FAM13C, HEXD, TSC2, TK2, GON4L, OTOP1, AKR1B1, ANXA11, BNIP3L, LTBP2, NBPF12, SNRNP48, GOLGA6L22, SCN5A, HSPA2, PPP2R2C, PDGFRA, MS4A14, B4GALNT1, NLRP8, CYB5R1, DHRS4L2, SH2B1, OR2L3, KIF15, SAFB2, PLXNA3, TTLL1, ZC3H4, SLC6A12, SPAG7, SLC26A9, ZNF180, NYAP2, SDC2, R3HDM2, RMDN2, TGM1, PCGF1, RELN, SUPT5H, GOLGA6C, TXNIP, ATMIN, PELP1, GPRC5B, ZRSR2, RSPRY1, TMEM219, ITGB5, NKX2-4, SIGLEC10, JAG2, NFAT5, APPL2, GSPT1, AKT1, BCL6, RAPGEFL1, CAPN9, CEP250, RNF213, HR, PKHD1, UTS2R, UTP23, ESR2, PLXNA4, MVP, UNC13A, MTR, KCTD8, STAM2, BCAM, TMC2, ALOX15B, WASHC2A, SLC35F3, EDN3, ANKS4B, CAMSAP3, PLXNB2, ZBTB39, AP2A1, JUND, AK9, NCOR1, ERICH6B, ST3GAL4, NCBP1, EFCAB8, CD109, MAP3K14, HERC6, NCOR2, KMT2B, PKD1L2, RPS19, OR2T33, TMEM26, PZP, ABI3, ADAMTS10, TRIP4, ABCC4, SLC28A1, SCN10A, SYNPO2L, SCN4A, TNC, ILDR2, ZFP64, IVL, MXRA7, KCNQ3, PTK6, REST, MRGPRX3, RTN3, DMRT2, LMBR1, FOXP2, PLCD4, RNF212B, ARC, HUWE1, COL1A2, SFSWAP, PPIL2, RAB17, OSMR, ZNF408, ROPN1B, CXCR1, AZI2, NOS2, XAF1, RARRES1, GALNT11, TLL2, TEKT3, NLGN4X, POMT1, KCNC3, LRRC43, GRM6, SCYL1, PRDM10, ENO3, SSTR5, SLCO2A1, ARHGEF4, SPINT2, SHROOM1, AFF2, ADAMTSL1, MEGF6, SRGAP1, DCDC2C, ARFGAP1, USH1C, PTPN6, FBXO41, MAP2, HDAC9, ZEB2, SLC38A7, SLC2A7, FLCN, SLC9A6, SHANK1, RCOR1, WDR62, DMKN, CROCC2, SLAMF1, YBX2, THBS1, IFNL2, AP3B2, MYCBPAP, TBX21, ZNF653, BRD7, MTSS2, EP400, PROZ, DSTYK, APC, ILK, AKNA, RNF216, PDPR, PRELID3A, AGAP2, CAPN2, SZT2, LLGL1, PABPC1L, ZNF574, CCDC74B, DRC8, PHKA2, ZNF853, TRPM6, CASZ1, NEMP2, EPHA4, NOB1, GRK6, DHRS4, MAN2B2, FYCO1, CHRD, IL1A, WDR45B, LARS2, WWTR1, PNMA6F, COL4A3, RHPN2, PREP, PLCXD1, MED12, DNER, OR10G9, REEP6, TTBK1, TPRX1, CPSF1, ARMCX4, NFIX, DIP2A, HERC1, ZNF711, ERBB3, FCGBP, ZNRF1, ESRP2, PSG3, CLEC11A, ALDH1A3, NR4A1, LTBR, RPGRIP1, MSS51, TCF3, HLA-DQA1

Column: 12943_2024_2100_MOESM6_ESM.xlsx-CopyNumberGain_ExpUP-PXDN
Genes (355): FADS1, SMYD5, CPA3, PLAG1, BANF1, GPC6, LIF, EFEMP1, CA9, KCNIP3, PRR5L, SLC1A4, TRIB2, SANBR, PI15, NAV2, LTBP1, RBP1, SLC2A11, SNAI2, RBM45, MED15, DPH7, MSC, PDGFA, OLFML2A, DYSF, CLXN, DPY19L1, SYT7, FADS3, KIT, HOXD9, OLFML1, TH, EFEMP2, COL3A1, IGHMBP2, CLPB, FIGNL1, IL7R, STEAP1B, CENPA, CD248, RTKN, TNK2, MMP3, PPFIA1, ABCA13, QKI, PGM2L1, KCNS3, ST3GAL5, HNRNPA2B1, FAM168A, RAPSN, ODF2, RPA3, SUGCT, EFR3B, DNAJC24, NUDCD1, SNX10, GLI3, FABP4, DENND5A, SERPING1, GEM, RP9, CCDC34, INTS1, LDHA, EMILIN1, CDCA5, RPL37, ANGPTL2, WIPF3, ANKRD10, MMP1, FJX1, EVA1A, EXT1, PPME1, COL5A2, CD151, ENPP1, NCS1, YWHAH, COMT, CHST1, TTYH3, CCDC88A, CRISPLD1, ATP6V1E2, INPPL1, DNM1, NCBP2, PDE7A, TRMT112, SLC39A13, MAPRE3, FIBCD1, ANO1, EXOSC2, FUCA2, TCF7L1, QSOX2, LRRC15, ZNF704, DAB2, FKBP1B, SGCB, BRAT1, EGFR, YDJC, SSRP1, SEC62, FTO, PSME4, MN1, CCN2, SPTBN1, SIX2, FADS2, RAI14, MZT1, MCM6, TSPAN4, FKBP7, IRS2, TMEM223, PAMR1, AEBP1, EIF5A2, LBH, LRP4, LSM5, TNS3, FOXN2, ADAMTS12, ZNF423, SHANK2, GNA12, MELTF, MPLKIP, AHR, ITPRIPL1, MATN3, SOX11, SELENOM, IFITM1, COA4, SDK1, CHST2, TP53I11, IMMT, RSRC1, NCAPH, SIX3, TTC27, LCLAT1, AKAP12, ARL9, PGGHG, MMP7, LAPTM4B, CAVIN3, CDC42EP3, GPATCH11, DZIP1, STARD3NL, MTSS1, GRB10, CLSTN2, CD81, SUMF2, DPF2, SHCBP1, PRPF19, PPP1R14B, DTX4, FAM111B, DNAJC10, TMEM123, CHN1, MME, RGS20, CLCF1, NEK6, FOLR2, HAS2, ATP6V1C1, COL4A1, STARD7, C11orf24, MRAS, P4HA3, SESTD1, PRKRA, RPL30, CBX3, MTURN, PLEC, TCIRG1, IQCE, NIPSNAP2, DZIP1L, GDPD5, MMP16, CTHRC1, EPCAM, VOPP1, ENTR1, GALNT18, TRMT2A, GPNMB, CDKN1C, SCARF2, SNRPG, IFITM2, TTC33, ERVMER34-1, ORC6, CD44, RRM2, PSMA2, TPCN2, UVRAG, PHF14, ELFN1, LAMA2, FASTKD4, ANTXR1, COL4A2, WDR54, CCND1, PKN3, FNDC3B, FBXO7, ITGAV, IGFBP7, TMSB10, FAHD2A, MMP2, ANKRD36, DDB1, SHOX2, ANLN, MRPL16, RP1, SLITRK6, IGF2BP2, LARGE2, SPRY2, SERPINH1, TSPAN18, ARHGEF17, SLC66A3, TLN1, EPB41L2, GPR75, PRAME, INHBA, RCN1, CERCAM, RANBP1, ASAP1, WDR35, MICAL2, IFITM3, CPSF3, LTO1, PPIA, H2AZ2, ELMO1, ADAT2, CTSF, OSR2, COL5A1, COL22A1, CKAP5, EGFLAM, PFN2, MRPL48, BID, NUDT1, ENY2, POU6F2, CPT1A, SPINDOC, DKK3, MMP13, SLC6A2, LRRCC1, CARD11, UGGT2, MRPL17, TTN, GOLIM4, ODC1, AIP, LRRC14, MMP10, MMP11, C2CD3, SP4, GNLY, STARD10, FKBP9, HS1BP3, ENG, ZFHX4, ACTL6A, OSMR, AHI1, CHST12, PARVA, OBI1, GPR180, TIMP3, IPO7, GSDMD, MRPL32, CYS1, FAM161A, JAZF1, SDCBP, PRRX2, ITGA4, ROCK2, NPR2, MATN2, SCRN1, ANXA4, ARID5A, DYNC2H1, PTPRK, SULF1, P3H2, LRRC32, CPA6, ZBTB10, LRP12, PAICS, TATDN1, NKD1, TPM2, TMEM132A, SET, AMPH, FMNL2, ECT2, IAH1, TMEM44, TWIST1

Column: 12943_2024_2100_MOESM6_ESM.xlsx-CopyNumberGain_ExpDown-GRHL1
Genes (126): ARHGEF26, CLDN10, UNC93A, SLC25A25, SLURP1, FAM221A, PLD1, TMEM80, NAGK, OVOL1, RNF169, SLC34A3, GSDMC, PPP1CB, FNDC4, FETUB, CAPN5, EPS8L2, SASH1, MROH6, STK24, ATP11B, EPHB3, MEIS1, RAB10, NRBP1, LYPD2, SCRIB, PSCA, LPIN1, SGK1, ATP6V1C2, PLS1, TM7SF2, ESRP1, CYSRT1, NIBAN2, PLA2G3, CCNL1, GPR183, ZDHHC13, MAP3K5, SPAG1, SLC5A1, CLIC3, WEE1, SNX31, NUCB2, MUC4, RNF208, ATP13A4, DSC2, LMO7, RMND5A, LNX1, RAET1G, CST6, YPEL5, NCOA1, TPRG1, EHF, LY6D, PHACTR2, SCEL, LMO2, STAU2, MAL2, RNF141, LYPLA1, FBXW5, PLSCR1, PELI1, HOPX, SIAH2, DGAT2, NCOA2, NAPRT, TPRN, B3GNT5, PPFIBP2, SLC35C1, MACC1, DBNL, TMEM184A, ITSN2, SLC8A1, PLEKHA7, CPNE3, RALGPS1, SH3GLB2, ANKUB1, UNC13B, HEBP2, GPT2, SERP1, OSBPL3, ADM, MUC20, TM4SF1, LGALSL, XDH, GCKR, LRATD2, EIF2B4, C8orf76, ICA1, RNF224, CAPN14, AIF1L, TRPS1, EYA1, CAPN1, MAL, CAMSAP1, RAET1L, LCN2, TP53I3, EHD3, NOD2, NUP214, HES1, SDR16C5, IL20RB, STK31, RAET1E, MXD1

Column: 12943_2024_2100_MOESM6_ESM.xlsx-CopyNumberLoss_ExpUP-GXYLT2
Genes (28): HTRA3, VGLL3, DSG2, TSHZ3, ADAM19, PDGFC, SPON2, LHFPL6, GUCY1A1, SGCD, PCDH7, PDLIM7, PDLIM3, TENM2, ADAMTS2, TBC1D1, SKA1, TDO2, GFPT2, ZNF469, POSTN, TENM3, GASK1B, OCIAD2, DCLK1, FAT1, SH3PXD2B, STC2

Column: 12943_2024_2100_MOESM6_ESM.xlsx-CopyNumberLoss_ExpDown-MAGI1
Genes (64): VPS9D1, GSE1, KLF3, KIAA0232, CPEB2, ANKRD37, CLCN3, UVSSA, DSG3, PPP2R2C, RGS12, HSBP1, MVD, KLHL2, PGCKA1, GALNT1, INO80C, ABLIM2, TRIM7, CLINT1, HS3ST1, CDKN2AIP, DUSP1, FBXW11, HPGD, CWH43, S100P, SMIM14, FGFR3, RBM47, ARAP2, N4BP3, NIPAL1, ARK2N, TRMT44, GALNT7, TEC, MSMO1, FRMD4B, DSG4, SLU7, ATP10B, SH3TC1, SORBS2, CNGA1, GAK, CLTB, GABRP, ACOX3, MYO5B, ZNF431, RGS14, TRAPPC8, WWC1, RMND5B, GPR78, FGFBP1, PGM2, NSUN7, ACSL1, CPEB4, DEF8, TXK, DSG1
